Paper: PMC6683325
Source: Rummagene, which extracts columns of genes from supplementary tables. Genes are given as human symbols even where the study used another organism, and not in the table's order.

Column: Science-365-eaau4732-s002.xlsx-table_S20-Unnamed_1
Caption: Effects of microbiota-directed foods in gnotobiotic animals and undernourished children  Click here for additional data file
Genes (30): APOH BLVRB C4BPB CA1 CACNA2D1 CALM3 CAT CFI CILP2 EFEMP1 F11 FBLN1 FETUB GAPDH HBB HBE1 KRT2 ME1 MYOC PRDX1 PRDX2 PTPRG RCN3 RPS27A SERPINA5 SLC4A1 SPTB UBA52 UBC YWHAZ

Column: Science-365-eaau4732-s002.xlsx-table_S23-Unnamed_3
Caption: Effects of microbiota-directed foods in gnotobiotic animals and undernourished children  Click here for additional data file
Genes (1032): A2M ABL1 ABL2 ACAN ACE2 ACHE ACP5 ADAM12 ADAM9 ADAMTS1 ADAMTS13 ADAMTS15 ADAR ADCYAP1 ADGRE2 ADGRG5 ADIPOQ ADM ADSL AFM AGER AGR2 AGRP AHSG AIF1 AIMP1 AIP AK1 AKR1A1 AKR7A2 AKT1 AKT2 ALCAM ALDOA ALOX15 ALPL ALYREF AMELX AMH AMIGO2 ANGPT1 ANGPTL3 ANGPTL4 ANO6 ANXA1 ANXA2 ANXA5 ANXA6 APOA1 APOB APOD APOE APOL1 APOM APP AREG ARG1 ARID3A ARPP19 ARSB ASAH2 ASF1A ASGR1 ASGR2 ASPN ATP5F1B ATP5PO ATP6V0A4 ATP6V1B1 AXIN2 AZU1 B2M BAD BCAN BCAP29 BCAR3 BCL2 BCL2A1 BCL2L2 BCL6 BGLAP BGN BID BIRC3 BIRC5 BIRC7 BMP1 BMP2 BMP3 BMP4 BMP5 BMP6 BMP7 BMP8A BMP8B BMPER BMPR2 BMX BOC BPNT2 BRF1 BSG BST1 BTC C1R C3 C5 C6 C7 CA1 CA2 CA3 CA4 CA6 CA9 CADM1 CADM3 CAMK1D CAMK2A CAMK2B CAMK2D CAMKK1 CASP2 CASR CAST CAT CBFB CBX5 CCDC47 CCDC80 CCL1 CCL11 CCL13 CCL14 CCL15 CCL17 CCL19 CCL2 CCL21 CCL23 CCL25 CCL27 CCL28 CCL3 CCL3L1 CCL4L1 CCL5 CCL7 CCL8 CCN1 CCN2 CCN4 CCN6 CCNB1 CD109 CD177 CD200 CD200R1 CD209 CD22 CD27 CD36 CD38 CD40LG CD47 CD48 CD5L CD83 CD84 CD86 CD93 CDC37 CDC42BPB CDH11 CDH12 CDH15 CDH3 CDH5 CDH6 CDNF CDON CEBPB CER1 CFB CFD CFH CFHR5 CFI CFL1 CFP CHGA CHIT1 CHKB CHL1 CHRD CHRDL1 CHRDL2 CHST15 CHST2 CKAP2 CKM CLEC11A CLEC1B CLEC3B CLEC4M CLEC5A CLEC7A CLIC1 CLTC CMPK1 CNDP1 CNDP2 CNTN1 CNTN4 CNTN5 COL10A1 COL11A1 COL13A1 COL18A1 COL1A1 COL23A1 COL2A1 COL5A2 COL6A1 COL8A1 COLEC11 COLEC12 COTL1 CPNE1 CREB3L1 CRELD1 CRISP3 CRK CRLF2 CRP CRTAM CRYZL1 CSF1 CSF1R CSF2 CSF3 CSF3R CSGALNACT1 CSK CSNK2A1 CST1 CST2 CST5 CST6 CST7 CTHRC1 CTLA4 CTSA CTSB CTSG CTSH CTSK CTSS CTSV CXCL1 CXCL11 CXCL12 CXCL5 CXCL6 CXCL8 CYCS CYP24A1 CYP27B1 CYP3A4 DBNL DCHS1 DCN DCTN2 DCTPP1 DDC DDR2 DDX19B DDX21 DHH DHX36 DHX9 DIABLO DKK1 DKK4 DKKL1 DLL1 DLL4 DLX5 DMP1 DNAJC13 DNAJC19 DPP7 DPT DSC2 DSC3 DSCAM DSG1 DSPP DUOX2 DUSP3 DYNLRB1 DYRK3 ECE1 ECM1 EDA EDA2R EEF1B2 EFNA2 EFNA3 EFNA4 EFNA5 EFNB1 EFNB2 EFNB3 EGF EGFR EHMT2 EIF2AK3 EIF4H EIF5 EIF5A ELANE ENG ENO2 ENTPD1 ENTPD3 EPB41 EPHA1 EPHA2 EPHA5 EPHB2 EPHB4 EPO EPOR EPS15L1 ERAP1 ERBB2 ERBB4 ERCC2 ERH ERP29 ESAM ESD ESR1 ETHE1 EXT1 EXT2 F2 F9 FABP1 FAM107A FAM107B FAM3B FAP FAS FASLG FASN FAT4 FBL FBXL15 FCER2 FCGR1A FCGR3B FCN1 FCN2 FER FETUB FGF10 FGF16 FGF17 FGF18 FGF19 FGF20 FGF4 FGF5 FGF6 FGF7 FGF8 FGF9 FGFR2 FGFR3 FGFR4 FGR FHL2 FIGNL1 FLRT1 FLRT2 FLRT3 FLT3 FLT4 FN1 FOXC1 FOXC2 FST FSTL1 FSTL3 FYN FZD1 GABBR1 GCKR GDF10 GDF15 GDF2 GDF5 GDI2 GFRA1 GFRA2 GFRA3 GHR GJA1 GLI1 GLI2 GNAS GNS GP6 GPC3 GPC6 GPD1 GPI GPLD1 GPM6B GPNMB GPT GREM1 GRK2 GRP GSN GSTP1 GTPBP4 GZMB H2AC25 H2AZ1 H2BC21 H3C1 HAPLN1 HAT1 HBEGF HDAC4 HDAC8 HDGFL2 HEMK2 HGF HGFAC HHLA2 HIBADH HINT1 HIPK3 HIRA HJV HK1 HMGB1 HMOX2 HNRNPA2B1 HNRNPC HNRNPU HOXA2 HPGD HRG HS6ST1 HSD17B4 HSP90AB1 HSPA8 HSPB1 HSPE1 IARS1 IBSP ICOS ICOSLG IDE IDS IDUA IFITM1 IFITM5 IFNA2 IFNAR1 IFNG IFNGR1 IFNGR2 IFNL1 IFNL2 IFT80 IGF1 IGF1R IGF2 IGF2R IGFBP2 IGFBP3 IGFBP4 IGFBP5 IGFBP6 IGFBP7 IGSF10 IL10RA IL10RB IL11 IL12RB1 IL13RA1 IL16 IL17B IL17RB IL19 IL1B IL1R1 IL1R2 IL1RAP IL1RN IL2 IL20RA IL22 IL22RA1 IL22RA2 IL23R IL24 IL25 IL27RA IL2RG IL3 IL33R IL34 IL36A IL37 IL3RA IL4 IL5 IL5RA IL6 IL9 ING1 INHBA INPPL1 INS INSR ISG15 ISLR2 ITGA11 JAK2 JAM3 JUN JUNB JUND KAZALD1 KDR KIF23 KIR2DL4 KIR3DL2 KIR3DS1 KIRREL3 KIT KLF10 KLK11 KLK12 KLK13 KLK14 KLK4 KLK6 KLK7 KLK8 KLKB1 KLRF1 KLRK1 KPNA2 KPNB1 KRAS KREMEN2 KRT18 KYNU L1CAM LCK LCMT1 LDHB LEF1 LEP LGALS2 LGALS4 LGR4 LIFR LILRB1 LIMD1 LMAN2 LMNB1 LPO LRIG3 LRP1 LRP1B LRP5 LRP8 LRPAP1 LRRC17 LTA LTA4H LTBR LTF LUM LY86 LY9 LYN LYPD3 LYZ MAP2K2 MAP2K3 MAP2K4 MAPK1 MAPK12 MAPK14 MAPK8 MAPK9 MAPKAPK3 MAPT MASP1 MATK MATN2 MATN3 MBD4 MBL2 MDH1 MDK MDM2 MED1 MEF2C MEF2D MEN1 MEPE MET METAP1 MFGE8 MFRP MGP MIA MICA MICB MIF MINPP1 MMP10 MMP12 MMP13 MMP14 MMP16 MMP17 MMP2 MMP3 MMP7 MMP8 MMP9 MN1 MPO MRC2 MSN MSR1 MST1 MSTN MSX2 MYBBP1A MYC MYF5 MYOC MYOG NAAA NAB1 NAB2 NAMPT NAPA NBL1 NCAM1 NEGR1 NF1 NME1 NMT1 NOG NOTCH1 NOTCH3 NPPA NPPB NPPC NPR2 NR1I3 NR3C1 NRCAM NRG1 NRG4 NRP1 NSFL1C NTF3 NTF4 NTN1 NTRK1 NTRK2 NTRK3 NUDCD3 NXPH1 OCIAD1 OLR1 OMD OPCML OSM OSTF1 OSTN P4HB PA2G4 PAFAH1B2 PAK6 PAM16 PAPPA PARK7 PCNA PCP4 PCSK7 PDCD1LG2 PDE11A PDE1A PDE3A PDE5A PDE7A PDGFB PDGFC PDGFRA PDGFRB PDIA3 PDLIM7 PDPK1 PDXK PDXP PEBP1 PECAM1 PENK PES1 PEX7 PF4 PGAM1 PGK1 PGLYRP1 PGM1 PHB1 PHEX PHOSPHO1 PI3 PIANP PIAS4 PIK3CG PIM1 PKDCC PLA2G1B PLA2G2A PLA2G5 PLA2G7 PLAU PLAUR PLCG1 PLG PLK1 PLXNB1 PLXNB2 PLXNC1 POSTN PPA1 PPARGC1B PPIA PPIB PPID PPIE PPY PRDX1 PRDX6 PRKACA PRKCA PRKCB PRKCD PRKCI PRKCZ PRL PROK1 PROS1 PRSS1 PRSS2 PRSS22 PRSS27 PRTN3 PSMA1 PSMA2 PSMA6 PSMC2 PSMD7 PSME1 PSME3 PTGS2 PTH PTH1R PTHLH PTK2 PTN PTPN11 PTPN6 PYY RAC1 RAC3 RACK1 RAD51 RAN RARRES2 RASSF2 RBMX RBP4 RDH14 REG1A REG4 RELT REN RET RGMA RGMB RHOA RIPPLY2 RNASEH1 RNF43 ROBO2 ROBO3 ROR1 RPL38 RPS11 RPS15 RPS27A RPS6KA3 RPS6KA5 RPS7 RPSA RRAS2 RRBP1 RSL1D1 RSPO2 RSPO3 RUNX1 RUNX2 RUNX3 RXFP1 RYR1 S100A4 S100A9 SATB2 SBDS SBNO2 SCX SECTM1 SELL SEMA3A SEMA4D SEMA5A SEMA6A SEMA6B SEMA7A SERPINA1 SERPINA3 SERPINA4 SERPINA5 SERPINA6 SERPINC1 SERPINE1 SERPINF1 SET SEZ6L2 SFN SFRP1 SFTPD SH2D1A SHH SHOX2 SIGLEC14 SKP1 SLAMF6 SLC25A18 SLC26A2 SLC34A1 SLITRK1 SLITRK5 SMAD1 SMAD2 SMAD3 SMAD5 SMO SMPDL3A SNAI1 SNAI2 SNAP25 SNCA SND1 SNRNP200 SNRPF SNX4 SOD1 SOD2 SORCS2 SORT1 SOST SOX2 SOX8 SOX9 SP3 SP7 SPARC SPARCL1 SPHK1 SPINT1 SPOCK1 SPOCK2 SPP1 SPTAN1 SRC SSRP1 STAT1 STAT3 STATH STC1 STIP1 STK16 STUB1 SUCO SUMO3 SUN1 SYNCRIP TAGLN2 TBK1 TEC TEK TF TFF1 TFF2 TFF3 TGFB1 TGFB2 TGFB3 TGFBI THBS1 THBS3 THBS4 THRA TIE1 TIMP1 TIMP2 TIMP3 TK1 TKT TLR2 TMEM119 TMEM64 TMPRSS15 TMSB4X TNC TNF TNFAIP6 TNFRSF10B TNFRSF10D TNFRSF11A TNFRSF11B TNFRSF12A TNFRSF13B TNFRSF13C TNFRSF17 TNFRSF18 TNFRSF19 TNFRSF1A TNFRSF1B TNFRSF6B TNFRSF8 TNFRSF9 TNFSF11 TNFSF12 TNFSF13B TNFSF14 TNFSF15 TNFSF18 TNFSF4 TNFSF8 TNNI2 TNNI3 TNNT2 TP53 TP53INP2 TPI1 TPM1 TPM2 TPM4 TPO TPSB2 TPSG1 TPT1 TRAF6 TSLP TUFT1 TWIST1 TWSG1 TYK2 TYMS TYRO3 UBB UBC UBE2G2 UBE2I UBE2L3 UBE2N UCHL1 UFC1 UFL1 UFM1 ULBP2 ULBP3 UNC5D USP25 VAV1 VCAM1 VCAN VEGFA VEGFC VIP VSIR VTA1 VTN VWF WFIKKN2 WIF1 WNT11 WNT3 WNT3A WWOX WWTR1 XCL1 XPNPEP1 XRCC6 YES1 YWHAB YWHAE YWHAQ YWHAZ ZAP70 ZBTB40

Column: Science-365-eaau4732-s002.xlsx-table_S23-Unnamed_7
Caption: Effects of microbiota-directed foods in gnotobiotic animals and undernourished children  Click here for additional data file
Genes (870): AARS1 ABAT ABCB6 ABL1 ABR ABT1 ACAN ACAT1 ACSL3 ACTB ACTL6A ACTL6B ACVR1B ADAM22 ADAM23 ADCYAP1 ADGRA2 ADGRG1 ADORA2A AFF2 AFG2A AGER AGTPBP1 AGTR2 AHI1 AK2 AK4 AK8 AKAP5 AKT1 ALDH1A2 ALDH1A3 ALDH3A2 ALDH5A1 ANP32B ANXA3 APAF1 APOD APP AQP1 ARCN1 ARF4 ARHGAP11B ARHGAP35 ARID1A ARL13B ARL6 ARNT2 ARRB2 ARSB ARX ASCL1 ASIC2 ASPM ATAT1 ATF5 ATIC ATM ATN1 ATOH1 ATP2B1 ATP2B2 ATP2B4 ATP5PB ATP5PF ATP6V0D1 ATP7A ATRN ATRX AVPR1A AVPR2 AXIN1 AXL B3GNT5 BAD BAG3 BAG6 BAK1 BARHL1 BASP1 BAX BBS2 BBS4 BBS7 BCAN BCL11B BCL2 BCL2L11 BCR BDH1 BID BMERB1 BMP2 BMP4 BMPR1A BMPR2 BOK BPTF BRCA1 BRCA2 BTBD3 BTD BTG2 BYSL C2CD3 C5AR1 CA10 CACNA1A CALM1 CALM2 CALM3 CASP2 CASP3 CASP5 CAST CBLN1 CCDC14 CCDC141 CCDC85C CCKAR CCR2 CD27 CD9 CDC42 CDH1 CDH11 CDH2 CDH22 CDK5 CDK5R1 CDK5R2 CDK5RAP1 CDK5RAP2 CDK5RAP3 CDK6 CDKN2C CDON CELSR1 CEND1 CENPF CEP120 CEP290 CHD5 CHD7 CHD8 CHRD CHRNB2 CHST8 CITED1 CKB CLN5 CLN8 CLP1 CLU CMA1 CNP CNTF CNTN1 CNTN2 CNTN4 CNTN6 CNTNAP2 COL2A1 COL3A1 COL4A1 COX17 COX6B1 COX7B CPLANE1 CREB1 CRH CRHR2 CRTAC1 CSF1R CSK CTNNA2 CTNNB1 CTNND1 CTNS CTTNBP2 CX3CR1 CXCL12 CXCR4 CYP17A1 CYP26C1 DAB1 DAB2IP DBX1 DCC DCLK1 DCLK2 DCT DCX DDIT4 DISC1 DIXDC1 DKK1 DLC1 DLG5 DLL1 DLL4 DLX1 DLX2 DMBX1 DMRT3 DMRTA2 DNAH5 DNER DNMT1 DOCK7 DPCD DPYSL2 DRAXIN DRD1 DRD2 DRGX DRP2 DSCAML1 DUOX2 DUSP10 DYNC2H1 DYNLL1 E2F1 ECE2 EED EFHC1 EFNA2 EGFR EGR2 EIF2B1 EIF2B2 EIF2B3 EIF2B4 EIF2B5 ELP3 EML1 EMX1 EMX2 EN1 EN2 ENG EOMES EPHA4 EPHA5 EPHA7 EPHB1 EPHB2 EPHB3 EPOR ERBB2 ERBB4 ERCC2 ESR2 ETS1 EVX1 EXT1 EZH1 EZH2 FA2H FABP7 FAIM2 FAS FAT4 FBXO45 FEZF1 FEZF2 FGF10 FGF13 FGF8 FGF9 FGFR1 FGFR2 FOXB1 FOXC1 FOXG1 FOXJ1 FOXN4 FOXP2 FPGS FRS2 FYN FZD1 FZD3 FZD4 FZD6 G6PD GABRA4 GABRA5 GABRB1 GART GATA2 GBA2 GBX1 GBX2 GCM1 GDF11 GDF7 GDPD5 GFAP GHRH GHRHR GIGYF2 GLI1 GLI2 GLI3 GLRA2 GLUD1 GNAO1 GNAQ GNB4 GNG12 GNPAT GRHL2 GRHL3 GRID2 GRIK1 GRIN1 GSC GSK3B GSN GSTP1 GSX1 GSX2 H2AX H2BC12L H3-3A H3-3B HAP1 HAPLN1 HAPLN2 HAPLN3 HAPLN4 HDAC10 HDAC11 HELT HERC1 HES1 HES3 HES5 HESX1 HHEX HIF1A HMBS HMGCS1 HMGCS2 HMX2 HMX3 HNF1B HNMT HNRNPD HNRNPK HOOK3 HOXA2 HOXB1 HOXB2 HOXB3 HOXB8 HOXC10 HOXD10 HPCA HPCAL4 HPRT1 HSPA5 HTR5A HTR6 HTRA2 HTT HYDIN ID1 ID2 ID3 ID4 IFT122 IFT172 IGF2BP1 IL1RAPL2 IMMP2L INA INHBA INTU IRS2 ISL1 ISL2 ITGA8 ITGB1 JARID2 JHY JRKL KAT2A KCNA1 KCNAB1 KCNC1 KCNC2 KCNJ10 KCNK3 KDM1A KDM2B KDM6B KDM7A KIF14 KIF27 KIRREL3 KLHL1 KLHL17 KLK6 KNDC1 KRAS LAMB1 LAMB2 LAMC3 LBX1 LDB1 LDHA LEF1 LEP LHX1 LHX2 LHX3 LHX4 LHX5 LHX6 LHX8 LIF LIG4 LMO4 LMX1A LPAR1 LRP1 LRP2 LRP6 LRP8 LRRK2 LYN MACO1 MACROD2 MACROH2A2 MAFB MAG MAL MAOB MAP1S MAP2 MAP2K1 MAPK1 MAPK3 MAPK8IP3 MAPK9 MAPKAP1 MAPT MARCKS MAS1 MBD3 MBOAT7 MBP MCPH1 MDGA1 MDGA2 MDK MECP2 MED1 MED12 MEN1 MKKS MNAT1 MNX1 MOG MPST MSX1 MT3 MTOR MTPN MYH10 MYO16 MYRF NAGLU NAPA NAV2 NCAN NCKAP1 NCOA1 NCOA2 NCOA6 NCOR1 NDE1 NDEL1 NDN NDRG2 NDRG4 NDST1 NDUFS3 NDUFS4 NEFH NEFL NES NEURL1 NEUROD1 NEUROD2 NEUROD6 NEUROG3 NF1 NF2 NFIB NHEJ1 NHLH1 NHLH2 NIPBL NKX2-1 NKX2-2 NKX2-6 NKX6-1 NKX6-2 NLGN3 NLGN4X NME1 NME5 NMUR2 NNAT NODAL NOG NOTCH1 NOTCH3 NOVA1 NPAS1 NPAS2 NPFF NPTX1 NPY NR0B1 NR2C2 NR2E1 NR2F2 NR4A2 NR4A3 NRCAM NRG1 NRG3 NRGN NRP1 NRXN1 NT5E NTRK2 NUMB NUMBL ODAD2 OGDH OGT OLIG1 OLIG2 OLIG3 OTP OTX1 OTX2 OXCT1 OXTR PADI2 PAFAH1B1 PAFAH1B2 PAFAH1B3 PAM PAX2 PAX5 PAX6 PAX7 PAX8 PBX3 PCDH18 PCDH19 PCDH9 PCM1 PCP4 PDGFC PDX1 PEX13 PFKFB3 PGAP1 PHF8 PHGDH PHLDA1 PHLPP2 PHOX2A PHOX2B PITPNM1 PITX1 PITX2 PITX3 PKD1 PKD2 PLCB1 PLP1 PLPP3 PLXDC1 PLXNA2 PLXNA3 PLXNA4 PLXNB2 POFUT3 POMK POTEE POU1F1 POU3F1 POU3F2 POU3F3 POU3F4 POU4F1 POU6F1 POU6F2 PPARGC1A PPP1R17 PPP3CC PPT1 PRDM8 PRKDC PRKG1 PRKN PROP1 PROX1 PSEN1 PSMG1 PSPN PTBP2 PTCH1 PTEN PTF1A PTK2 PTN PTPN11 PTPRS PTPRZ1 PTS PYGO2 RAB18 RAB3GAP1 RAC1 RAC3 RAD1 RAN RAPGEF2 RAPGEF3 RARA RARB RAX RBFOX2 RBPJ RCAN1 RELN RERE RFX4 RHOA RIDA RNF103 RNF2 ROBO1 ROBO2 ROGDI RORA RORB RPGRIP1L RPH3A RPS6KA3 RPS6KA6 RRM1 RTN4 RYK S100A1 S100A8 S100A9 S100B S1PR1 SALL1 SALL3 SATB2 SCN1B SCN5A SCRIB SCT SDF4 SEC16A SEC24B SECISBP2 SELENOP SEMA3A SEMA3F SEMA4C SEMA5A SEMA6D SEMA7A SEPTIN4 SERPINE2 SERPINI1 SETD2 SEZ6 SEZ6L SFRP1 SFRP2 SH3GL1 SH3GL2 SH3GL3 SHANK3 SHARPIN SHC3 SHH SHROOM2 SHROOM4 SIRT2 SIX1 SIX3 SKI SLC17A7 SLC17A8 SLC1A2 SLC23A1 SLC32A1 SLC38A2 SLC38A3 SLC4A10 SLC6A11 SLC6A17 SLC6A3 SLC6A4 SLC7A11 SLC8A1 SLC8A3 SLIT1 SLIT2 SLIT3 SLITRK5 SMAD1 SMAD9 SMARCA1 SMARCC2 SMO SNPH SNTG2 SOCS7 SOS1 SOX1 SOX10 SOX11 SOX12 SOX2 SOX3 SOX4 SOX6 SOX8 SOX9 SPEF2 SPHK1 SPHK2 SPOCK1 SPTBN2 SPTBN4 SRC SRD5A1 SRD5A2 SRF SRGAP2 SRGAP2C SRR SSBP3 SSTR1 SSTR2 SSTR3 SSTR4 STAR STAT3 STIL STK3 STK36 STK4 STMN1 STXBP3 SUDS3 SUFU SYNGR3 SYPL2 SYT1 SYT4 SZT2 TACC1 TACC2 TACC3 TAGLN3 TAL1 TAL2 TBR1 TBX1 TBX19 TBX20 TBX3 TCTN1 TENM4 TFAP2A TFAP2D TGFB1 TGFBR2 TH THOC6 THRA TIMP2 TIMP3 TIMP4 TLR4 TLX3 TNR TOP2B TPP1 TRA2B TRAPPC9 TRNP1 TRPC4 TSC1 TSKU TSPAN2 TTBK1 TTC21B TULP3 TWSG1 TYRO3 UBA6 UBE3A UCHL5 UGT8 UNC5C UNC5D UNCX UQCRQ UTP3 VAX1 VAX2 VCAN VCX VCX2 VCX3A VCX3B VCY VCY1B VIM VLDLR VNN1 VNN2 VTN WASF3 WDR62 WLS WNT1 WNT2 WNT2B WNT3A WNT4 WNT5A WNT7A WNT7B WRN WWP1 XAB2 YWHAE YWHAH YWHAQ ZBTB16 ZC4H2 ZEB1 ZEB2 ZFHX3 ZIC1 ZIC2 ZNF148 ZNF335 ZNF430 ZNF488 ZPR1

Column: Science-365-eaau4732-s002.xlsx-table_S23-Unnamed_8
Caption: Effects of microbiota-directed foods in gnotobiotic animals and undernourished children  Click here for additional data file
Genes (15): ANK3 BIN1 CNTN2 DAG1 DLG1 KCNQ2 KCNQ3 MYOC NFASC SCN1A SCN1B SCN2A SCN8A SPOCK1 SPTBN4

Column: Science-365-eaau4732-s002.xlsx-table_S23-Unnamed_9
Caption: Effects of microbiota-directed foods in gnotobiotic animals and undernourished children  Click here for additional data file
Genes (38): ARHGAP4 BCL11A CCR2 CDK5 CDK5R1 DRAXIN IFRD1 MT3 NRP1 NTN1 PLXNA3 RNF6 RTN4 RTN4R SEMA3A SEMA3B SEMA3C SEMA3D SEMA3E SEMA3F SEMA3G SEMA4A SEMA4B SEMA4C SEMA4D SEMA4F SEMA4G SEMA5A SEMA5B SEMA6A SEMA6B SEMA6C SEMA6D SEMA7A TNR WNT3 WNT3A WNT5A

Column: Science-365-eaau4732-s002.xlsx-table_S23-Unnamed_10
Caption: Effects of microbiota-directed foods in gnotobiotic animals and undernourished children  Click here for additional data file
Genes (27): CDH11 CHRNB2 DCC DCLK1 DCX EPHA4 EPHB1 EPHB2 EPHB3 FBXO45 GLI2 NDEL1 NFIB NR2E1 NR4A2 PAFAH1B1 PHOX2B PLXNA4 PTEN PTK2 SCN1B SLIT2 SPTBN4 SZT2 TCTN1 TSKU ZEB2

Column: Science-365-eaau4732-s002.xlsx-table_S23-Unnamed_11
Caption: Effects of microbiota-directed foods in gnotobiotic animals and undernourished children  Click here for additional data file
Genes (41): CA4 CD14 CD160 CD2 CD24 CD59 CP EFNA1 EFNA5 FOLR1 FOLR2 GAS1 GGT1 GGT5 GGT6 GGT7 GGTA1 GGTLC1 GGTLC2 GGTLC3 GP1BA GPC3 GPIHBP1 HYAL2 LOC102724197 LYPD3 MDGA1 MELTF NRN1L NTNG1 NTNG2 PKHD1 RGMB RHBG RTN4RL1 RTN4RL2 THY1 TREH ULBP1 ULBP2 ULBP3

Column: Science-365-eaau4732-s002.xlsx-table_S23-Unnamed_12
Caption: Effects of microbiota-directed foods in gnotobiotic animals and undernourished children  Click here for additional data file
Genes (186): ABI1 ABI2 ABI3 ABL1 ABL2 ALK AXL BAZ1B BCR BLK BMX BTC BTK CAMKK2 CDC37 CEP43 CLK1 CLK2 CLK3 CLK4 CNTRL CSF1R CSF2 CSF2RA CSF2RB CSK CUX1 DDR1 DDR2 DSTYK DYRK1A DYRK1B DYRK2 DYRK3 DYRK4 EFEMP1 EGF EGFR EIF2AK2 EPHA1 EPHA10 EPHA2 EPHA3 EPHA4 EPHA5 EPHA6 EPHA7 EPHA8 EPHB1 EPHB2 EPHB3 EPHB4 ERBB2 ERBB3 ERBB4 EREG ERLIN2 F2R FER FES FGF1 FGF10 FGF16 FGF17 FGF18 FGF2 FGF20 FGF22 FGF23 FGF3 FGF4 FGF5 FGF6 FGF7 FGF8 FGF9 FGFR1 FGFR1OP2 FGFR2 FGFR3 FGFR4 FGR FLT1 FLT3 FLT4 FRK FYN GHR HBEGF HCK HSP90AA1 IGF1R IL12RB1 IL12RB2 IL15 IL21 IL3 IL3RA IL5 IL5RA INSR INSRR ITK JAK1 JAK2 JAK3 KDR KIT LCK LEP LIF LTK LYN MAP2K1 MAP2K2 MAP2K3 MAP2K4 MAP2K5 MAP2K6 MAP2K7 MAPK3 MATK MELK MERTK MET MST1R MUSK NEK1 NPTN NRG1 NRG2 NRG4 NTRK1 NTRK2 NTRK3 OSM PDGFB PDGFRA PDGFRB PEAK1 PIBF1 PKDCC PRAG1 PRKCD PRLR PTK2 PTK2B PTK6 PTPN6 RELN RET RIPK2 ROR1 ROR2 ROS1 RYK SCYL1 SRC SRMS STAT5A STAT5B STK16 STYK1 SYK TEC TEK TESK1 TESK2 TIE1 TNK1 TNK2 TPST1 TPST2 TRIM24 TRIM27 TTK TTN TWF1 TXK TYK2 TYRO3 WEE1 WEE2 YES1 ZAP70 ZMYM2

Column: Science-365-eaau4732-s002.xlsx-table_S23-Unnamed_13
Caption: Effects of microbiota-directed foods in gnotobiotic animals and undernourished children  Click here for additional data file
Genes (176): ABL1 ABL2 ALK AXL BAZ1B BCR BLK BMX BTC BTK CAMKK2 CDC37 CEP43 CLK1 CLK2 CLK3 CLK4 CNTRL CRIM1 CSF1R CSF2 CSF2RA CSF2RB CSK CUX1 DDR1 DDR2 DSTYK DYRK1A DYRK1B DYRK2 DYRK3 DYRK4 EFEMP1 EFNA3 EFNA4 EFNB3 EGF EGFR EIF2AK2 EPHA1 EPHA10 EPHA2 EPHA3 EPHA4 EPHA5 EPHA6 EPHA7 EPHA8 EPHB1 EPHB2 EPHB3 EPHB4 EPHB6 ERBB2 ERBB3 ERBB4 EREG ERLIN2 FER FES FGF1 FGF10 FGF16 FGF17 FGF18 FGF2 FGF20 FGF22 FGF23 FGF3 FGF4 FGF5 FGF6 FGF7 FGF8 FGF9 FGFR1 FGFR1OP2 FGFR2 FGFR3 FGFR4 FGFRL1 FGR FLT1 FLT3 FLT4 FRK FYN HBEGF HCK HSP90AA1 IGF1R IGF2R IL3 IL3RA IL5 IL5RA INSR INSRR ITK JAK1 JAK2 JAK3 KDR KIT LCK LTK LYN MAP2K1 MAP2K2 MAP2K3 MAP2K4 MAP2K5 MAP2K6 MAP2K7 MATK MELK MERTK MET MST1R MUSK NEK1 NPTN NRG1 NRG2 NRG4 NRP1 NRP2 NTRK1 NTRK2 NTRK3 PDGFRA PDGFRB PDGFRL PEAK1 PKDCC PRAG1 PRKCD PTK2 PTK2B PTK6 RET RIPK2 ROR1 ROR2 ROS1 RYK SCYL1 SRC SRMS STAT5A STAT5B STK16 STYK1 SYK TEC TEK TESK1 TESK2 TIE1 TNK1 TNK2 TRIM24 TRIM27 TTK TTN TWF1 TXK TYK2 TYRO3 WEE1 WEE2 YES1 ZAP70 ZMYM2

Column: Science-365-eaau4732-s002.xlsx-table_S23-Unnamed_14
Caption: Effects of microbiota-directed foods in gnotobiotic animals and undernourished children  Click here for additional data file
Genes (148): ACHE ALPG ALPI ALPL ALPP ART1 ART3 ART4 BCAN BST1 BST2 CA4 CD109 CD14 CD160 CD177 CD2 CD24 CD48 CD52 CD55 CD58 CD59 CDH13 CEACAM5 CEACAM6 CEACAM7 CEACAM8 CFC1 CNTFR CNTN1 CNTN2 CNTN3 CNTN4 CNTN5 CNTN6 CP CPM CRIPTO DPEP1 DPEP2 DPEP3 EFNA1 EFNA2 EFNA3 EFNA4 EFNA5 ENPP6 FCGR3B FOLR1 FOLR2 GAD2 GAS1 GFRA1 GFRA2 GFRA3 GFRA4 GGT1 GGT5 GGT6 GGT7 GGTA1 GGTLC1 GGTLC2 GGTLC3 GML GP1BA GP2 GPC1 GPC2 GPC3 GPC4 GPC5 GPC6 GPIHBP1 HJV HYAL2 ITLN1 IZUMO1R LOC102724197 LPL LSAMP LY6D LY6E LY6G6C LY6G6D LY6H LY6K LYNX1 LYPD1 LYPD2 LYPD3 LYPD4 LYPD5 LYPD6B MDGA1 MDGA2 MELTF MMP17 MMP25 MSLN NCAM1 NEGR1 NRN1 NRN1L NT5E NTM NTNG1 NTNG2 OMG OPCML OTOA PKHD1 PLAUR PLET1 PRND PRNP PRSS21 PRSS41 PSCA RAET1G RAET1L RECK RGMA RGMB RHBG RTN4R RTN4RL1 RTN4RL2 SEMA7A SPACA4 SPAM1 SPRN SVIP TECTA TECTB TEX101 TFPI THY1 TNFRSF10C TREH ULBP1 ULBP2 ULBP3 UMOD VNN1 VNN2 XPNPEP2

Column: Science-365-eaau4732-s002.xlsx-table_S23-Unnamed_15
Caption: Effects of microbiota-directed foods in gnotobiotic animals and undernourished children  Click here for additional data file
Genes (402): ACE2 ACTR2 ACTR3 ACTR3B ACTR3C ADGRB1 ADGRB2 ADGRB3 ADGRL1 ADGRL3 ADNP AGRN AGT AIM2 AJUBA ALOX15 AMIGO1 AMIGO2 AMIGO3 AMOT APC APOA1 APOE ARAP1 ARF6 ARHGEF10 ARHGEF15 ARHGEF5 ARL2 ARPC1A ARPC1B ARPC2 ARPC3 ARPC4 ARPC5 ARPC5L ASIC2 ATAT1 ATM ATR BAG4 BAIAP2 BAIAP2L1 BAIAP2L2 BAX BBC3 BBS4 BCAS3 BCL2L11 BCLAF1 BDNF BID BIK BMF BMP10 BMP7 BRAF BRK1 C15orf62 CAND1 CAPG CARMIL1 CARMIL2 CAV1 CAV3 CBLN1 CBLN2 CCK CCL11 CCL19 CCL21 CCL24 CCL26 CCN2 CCR7 CD36 CDC34 CDC42 CDC42EP1 CDC42EP2 CDC42EP3 CDC42EP4 CDC42EP5 CDH17 CDH2 CDKN1B CEP295 CHD1L CHGA CLASP1 CLASP2 CLIP1 CLRN1 CLSTN1 CLSTN2 CLSTN3 CLTRN CLU CNOT1 CNOT2 CNOT6 CNOT6L COBL COL16A1 CREB1 CSF2 CSF3 CTNNB1 CTTN CUL4A CUL4B CUX2 CXCL13 DAG1 DDB1 DDB2 DLG1 DNM2 DNM3 DPYSL3 EDN1 EEF2K EFNA5 ELAPOR1 EP300 EPB41L5 EPHA1 EPHB1 EPHB2 EPHB3 EPS8L1 EPS8L2 ERCC1 ERCC2 ERCC3 ERCC4 ERCC5 ESPN EVL F2RL1 FAF1 FAS FER FES FHOD1 FLOT1 FLRT1 FLRT2 FLRT3 FMN1 FMR1 FNBP1L FNIP1 FNIP2 FOSL1 FRMD7 FSCN1 FUZ GBP5 GHRL GPM6A GPR65 GPRASP3 GRB2 GSK3B GSN GTF2F2 GTF2H1 GTF2H2 GTF2H3 GTF2H4 GTF2H5 HAP1 HAS3 HCK HDAC4 HDAC6 HNF1A HNF1B HRAS HRG HRK HSP90AA1 HTT HYAL1 ICAM1 ICE1 ID1 IDE IL5 IQGAP2 IRF8 ITGB1BP1 JCHAIN JMY JUN KCTD17 KDR KIRREL1 KISS1R KIT LCP1 LDB2 LIMK1 LIMS1 LINGO2 LPAR1 LRRC24 LRRC4B LRRN1 LRRN3 LRRTM1 LRRTM2 LRRTM3 LRSAM1 LRTM1 LRTM2 MAGEL2 MAGI2 MAPK9 MAPT MECP2 MED25 MIEF2 MIEN1 MITF MLST8 MMP1 MMP3 MNS1 MPP7 MSN MTOR MYLK3 MYOC NCK1 NCK2 NCKAP1 NCKAP1L NEURL1 NF2 NKX2-5 NLGN1 NLGN2 NLGN3 NOX4 NPHS1 NR1H2 NRXN1 NRXN3 NTRK1 NTRK2 NTRK3 OXT OXTR P2RX7 PAK1 PALM PAN2 PAN3 PARP1 PAXIP1 PDCD6IP PFN1 PFN2 PFN3 PHLDB1 PHLDB2 PIEZO1 PIH1D1 PINK1 PIP4K2A PIP4K2B PIP4K2C PLEK PLK4 PLPPR5 PMAIP1 PPM1E PPM1F PPP2R5B PRKCA PRKCE PRKCQ PROX1 PSMC1 PSMC2 PSMC3 PSMC4 PSMC5 PSMC6 PSRC1 PTK2B PTPRJ PYCARD PYDC1 RAB3GAP1 RAB3GAP2 RAC1 RAC2 RACK1 RALA RALB RAPGEF3 RBX1 RGCC RGS2 RHOA RHOQ RICTOR ROCK1 RPA1 RPA2 RPA3 RPS3 S100A10 SAXO1 SCIN SDC1 SDC4 SDCBP SEPTIN9 SERPINF2 SETX SFRP1 SH3GLB1 SLAIN2 SLF1 SLF2 SLITRK1 SLITRK2 SLITRK3 SLITRK4 SLITRK5 SLITRK6 SMAD3 SNX9 SORBS3 SOX9 SPIDR SPIRE1 SPIRE2 SRC SRF SRPX2 STUB1 STX18 SUMO1 SWAP70 SYNDIG1 SYNPO TAC1 TACR1 TAF1 TAL1 TEK TENM1 TENM2 TERF1 TGFB1 TGFB3 TGFBR1 THBS2 TLR4 TLR6 TNF TP53 TPBG TPM1 TPPP TPR TRABD2A TRIM27 TSC1 TSG101 TUBGCP2 TUBGCP3 TUBGCP4 TUBGCP5 TUBGCP6 TWF2 TWIST1 UBE2V2 UNC13B VASP VCP VEGFA VIL1 VPS37B VPS4A VPS4B WASF2 WASHC1 WASHC2C WASL WNT1 WNT10B WNT11 WNT4 WNT7A XPA ZMYND8

Column: Science-365-eaau4732-s002.xlsx-table_S23-Unnamed_16
Caption: Effects of microbiota-directed foods in gnotobiotic animals and undernourished children  Click here for additional data file
Genes (46): ARHGEF5 BBS4 BMP10 CAPG CEP295 CNOT1 CNOT2 CNOT6 CNOT6L CSF2 EDN1 ELAPOR1 EP300 FSCN1 FUZ HAP1 HTT IL5 KCTD17 LCP1 LRSAM1 MAPK9 MNS1 MSN MYLK3 PAN2 PAN3 PDCD6IP PIP4K2A PIP4K2B PIP4K2C PLK4 PROX1 RAB3GAP1 RAB3GAP2 RALB SAXO1 SDC1 SDC4 SDCBP SEPTIN9 SH3GLB1 SRC STX18 TNF VPS4B
